Gene lists read by software from the paper's tables and supplementary files (Rummagene). Names were converted to human gene symbols, whatever the organism studied; row order is not kept.

Genes (711): ABCA3, ABCD4, ABHD11, ABI1, ABL2, ABLIM3, ACAP3, ACIN1, ACOT9, ACP1, ACTR5, ADAM15, ADCY3, ADD3, ADGRL1, AFAP1, AFF1, AFMID, AGAP2, AGTRAP, AIG1, AKAP12, AKAP13, ALG13, ANAPC13, ANAPC5, ANGEL2, ANKFY1, ANKRD16, ANKRD17, ANKRD28, ANKRD42, ANKRD50, ANXA11, ANXA6, AP1B1, AP2M1, APBB2, APLP2, APP, ARAP1, ARFGAP2, ARFIP2, ARHGAP12, ARHGAP17, ARHGAP27, ARHGAP29, ARHGEF11, ARID5B, ARL16, ARMCX5-GPRASP2, ARSK, ASAP1, ASB13, ATAD3B, ATF1, ATG2A, ATOSB, ATP5F1C, ATP5MF, ATP8B2, AXIN1, AZIN1, B4GALT2, BACE1, BAHCC1, BAIAP2, BAZ1B, BCAR3, BCAS3, BCAS4, BCL2L13, BET1L, BLTP1, BOK, BOP1, BPHL, BPTF, BRD9, BRIP1, BRSK2, BTN2A1, C11orf24, C19orf12, C1D, C2CD5, C6orf89, C8orf58, CACNB3, CAMTA2, CAP2, CAPG, CARD10, CARS2, CASP3, CASP8, CBFA2T2, CCDC50, CCDC74A, CCHCR1, CCNT2, CD44, CD47, CDC25A, CDC27, CDK10, CDK5RAP3, CEBPZOS, CELF1, CENPI, CENPX, CEP170, CEP250, CEP78, CFLAR, CGREF1, CHAMP1, CHID1, CHLSN, CHMP2A, CIAO3, CIBAR1, CIT, CKB, CLBA1, CLCC1, CLCN7, CLIP3, CLSTN1, CLSTN3, CMC4, CMIP, CMTR1, CNN2, CNNM4, CNOT12, COA1, COG3, COP1, CPNE7, CRACR2B, CREB1, CRTC3, CSNK1A1, CSNK1G3, CTDSP2, CTNND1, CTNS, CYB561A3, CYRIB, CYTH2, DBNDD1, DBNDD2, DCAF16, DCAF6, DCLRE1B, DCLRE1C, DDB2, DDR1, DENND1B, DEPDC1, DESI2, DGKH, DGKZ, DHX34, DIDO1, DLC1, DLG1, DMAC2, DMKN, DMPK, DNAJC5, DNM1L, DNM2, DNMT3B, DPH7, DRAM2, DSCC1, DST, DSTYK, DTD2, DTX2, DUSP14, DVL1, E2F3, EEF1AKMT1, EIF4H, EMB, EMC8, EMID1, ENAH, ENO2, ENTREP3, EP400, EPB41, EPB41L5, EPHX1, ERCC1, ERLIN1, ESYT2, ETHE1, EXOSC8, EXOSC9, EZR, FAAP100, FAM110A, FAM114A2, FAM13B, FAM193A, FAM20C, FAM217B, FAM234A, FANCD2, FARP1, FBXL8, FBXW9, FEZ2, FGFR1, FGFR1OP2, FGFR3, FIGNL1, FKBP14, FLNB, FMNL1, FNBP1, FNDC3A, FNIP1, FRA10AC1, FRYL, FUT8, FYCO1, GABPA, GALE, GALK2, GALNS, GATA3, GCN1, GDPD5, GIPC2, GLE1, GLMP, GMIP, GOLGA4, GPBP1L1, GPR137, GPRC5C, GRK6, GSE1, GTF2IRD2B, GTPBP10, HCFC1R1, HCN2, HDAC6, HDLBP, HECTD4, HIP1R, HIPK3, HMMR, HNRNPH1, HOOK2, HOXC4, HPS1, HSD17B1, HSF4, HYI, IGF2BP2, IGSF3, IKBIP, IL17RA, IL17RB, IMMT, IMPDH1, INIP, INPP4B, INPP5K, INTS1, INTS14, IQANK1, IQSEC1, IRF3, IST1, ITGB1BP1, JADE1, JOSD2, JUP, KCNAB2, KHSRP, KIAA0319L, KIF13A, KIFC2, KIFC3, KLHDC10, KLHDC4, KRABD5, KRAS, KREMEN1, KRI1, KRT7, LARS2, LATS1, LDB1, LIF, LIMK2, LITAF, LMBRD2, LONP2, LPIN3, LRP8, LRRC14, LRRFIP2, LSM14B, LSR, LTBP4, LUZP1, LYSMD3, MACF1, MAEA, MAMLD1, MAN2B1, MAP2K7, MAP3K14, MAP3K4, MAP3K7, MAP4K4, MAPK9, MAPT, MARCHF7, MARK3, MATN2, MBD1, MBNL1, MCCC2, MED13L, MELK, MET, METTL26, METTL6, MFF, MFGE8, MFSD8, MGAT1, MGME1, MGRN1, MICAL3, MICALL2, MISP, MKKS, MORF4L2, MORN4, MPDU1, MPHOSPH8, MPRIP, MROH1, MSL3, MTCL1, MTHFD1, MTO1, MTRF1L, MTRR, MUC1, MXRA7, MYO18A, MYO1C, MYO5A, MYOF, NACC2, NBEAL2, NBN, NCBP2, NCOA4, NCOR1, NCOR2, NDC1, NDE1, NDUFB11, NDUFV3, NECTIN1, NEDD4, NEDD4L, NEDD9, NET1, NF1, NFAT5, NFATC3, NFE2L1, NFIX, NFX1, NFYA, NHERF2, NIN, NMNAT1, NOL4L, NPRL2, NR4A1, NRDE2, NSD1, NSMCE2, NSUN4, NT5C2, NT5C3A, NTAQ1, NUDT17, NUDT6, NUMA1, NUMB, NUP43, OARD1, OLFM2, OPA1, OPN3, OSBPL1A, PAK4, PAM, PAN3, PARP3, PATZ1, PBRM1, PCDHA11, PCDHA12, PCID2, PCK2, PCM1, PCMTD1, PCNT, PCNX1, PCNX4, PDGFA, PDS5B, PDZD11, PHF7, PHLDB1, PI4KA, PICALM, PIGF, PIGL, PIGN, PIGV, PILRB, PIN4, PLAA, PLCB4, PLEC, PLEKHA1, PLEKHA5, PLEKHA6, PLEKHA7, PLEKHG3, PLOD2, PLXNB1, PLXNB2, PML, PNPLA6, PODXL, POFUT2, POLR3G, POM121, PON2, PPCDC, PPIG, PPIP5K2, PPP1R16A, PPT2, PRAME, PRKAB2, PRMT7, PROSER3, PRPF39, PRRC2C, PSAP, PSCA, PSPC1, PSPH, PTBP2, PTGR1, PTPA, PTPRF, PUF60, PUM2, PURA, QDPR, R3HDM1, RABEP1, RAD1, RAD54L2, RALBP1, RALGAPA1, RALGPS2, RAPGEF1, RAPGEF2, RARG, RARS2, RB1CC1, RBAK-RBAKDN, RBIS, RELCH, RELL2, RERE, REV1, RGL2, RGS12, RGS19, RGS3, RHPN1, RIPK2, RNF123, RNF13, RNF144B, RNF146, RNF207, RNF213, RNF227, RPAP2, RPE, RPL26L1, RPP30, RPS24, RPS6KL1, RPS9, RREB1, RTKN, RWDD1, RWDD3, RXRB, S100A16, SAT2, SBNO2, SCAF11, SCAMP1, SEC16A, SEC24C, SEC31A, SENP5, SEPTIN6, SEPTIN7, SEPTIN9, SETD9, SETX, SFSWAP, SGCE, SH2B3, SH2D4A, SH3BP2, SHISA5, SHMT1, SIGIRR, SIPA1L3, SIRAL2, SKA2, SLAIN2, SLC11A2, SLC16A3, SLC20A2, SLC25A14, SLC25A19, SLC25A22, SLC25A36, SLC2A6, SLC2A8, SLC35D4, SLC35E2B, SLC38A9, SLC3A2, SLC44A2, SLC5A6, SLK, SMAD5, SMAGP, SMYD3, SNAPC2, SNU13, SORBS3, SPAG9, SPIDR, SPNS2, SPTAN1, SPTBN1, SREBF1, SRP19, SRPK3, SRR, SRRM1, SRRT, SS18, SSH2, ST7, ST7L, STAG2, STEAP3, STIL, STMN3, STRN3, STXBP2, SUPT6H, SVIL, SYT1, TAF6, TANK, TARBP2, TASOR2, TBC1D1, TBC1D13, TBC1D20, TBC1D23, TBCD, TBX3, TCF7L2, TEAD2, TENM3, TGFBRAP1, THAP4, THAP5, THBS3, THEM4, THOC5, TIA1, TJP2, TLN1, TMEM107, TMEM11, TMEM150A, TMEM175, TMEM18, TMEM230, TMEM41B, TMEM87A, TNK2, TNRC18, TNS1, TNS2, TOLLIP, TOR1AIP1, TPM1, TPM2, TPTEP2-CSNK1E, TRIM46, TRIO, TRMT1, TRPM4, TSC22D2, TSEN15, TSPAN4, TTC14, TTC3, TTC8, TUB, TUBA4A, TUFT1, TXNRD2, UBE2E1, UBE3A, UBE3B, UBE3D, UBR3, UCHL5, UGP2, UIMC1, ULK3, UQCC1, URI1, UROS, USO1, USP39, VAMP2, VCF1, VGLL4, VMP1, VPS11, VPS26C, VPS29, VPS39, VPS52, WARS1, WDR24, WDR73, WDR90, WDSUB1, WRAP73, WSB1, XPNPEP3, YBX3, YWHAZ, ZBED6, ZBTB38, ZC3H13, ZDHHC7, ZFYVE28, ZHX3, ZMAT3, ZMYM2, ZMYM3, ZMYND19, ZMYND8, ZNF195, ZNF200, ZNF250, ZNF30, ZNF43, ZNF462, ZNF519, ZNF525, ZNF595, ZNF614, ZNF623, ZNF644, ZNF668, ZNF714, ZNF85, ZNG1F, ZSCAN30, ZSWIM4, ZZEF1
Column: 12672_2026_5253_MOESM3_ESM.xlsx-resistance_vs_sensitive_RAS-Unnamed_26

Paper: PMC13550377
